Source: Rummagene, which extracts columns of genes from supplementary tables. Genes are given as human symbols even where the study used another organism, and not in the table's order.

Genes (71): ABCB1 ABCC4 ADRA2C ADRB2 AFG2A AR BAX BDNF CCKBR CCR2 CHRM1 CHRM2 CHRM3 CHRM4 CHRM5 CNR1 COMT COP1 CSF2 CYP1A2 CYP2C19 CYP2C9 CYP2D6 CYP3A4 CYP3A5 CYP3A7 DBH DRD2 F2R G6PD GCG GLRA1 GLRA3 GRM1 GRP HMOX2 HTR2B HTR2C IL2 IMPDH1 ITGAM ITGB2 KCNA7 KCNE1 KCNH1 KCNH5 KCNJ6 KCNK16 KCNT1 KCNU1 LPAR2 NPSR1 NR1I3 NR3C2 NR4A1 NTF3 OPRD1 OPRK1 OPRM1 PER1 PTGER1 PTGER3 PTGS1 RARA RHBDF2 SCN5A SLC22A1 SLC29A4 SYP TAOK3 UGT2B7
Column: 41598_2023_Article_45347.nxml--Drugs
Caption: AD. These seven genes PDYN (4.11), OPRK1 (0.23), PER1 (2.05), HMOX2 (2.05), ABCB1 (0.09), CYP2D**6**  Pharmacogenomic analysis of galantamineMorphineSYPOPRD1COMTUGT2B7RHBDF2OPRM1OPRK1TAOK3PER1HMOX2LPAR2KCNJ6GRM1ABCB1F2RGCGITGAMNR4A1CCR2SLC22A1CCKBRCYP2D6DRD2CodeineCYP3A4ARHyoscyamineQuinineSLC29A4COP1IL2G6PDOxycodoneNR1I3CYP3A5CarteololADRB2AtropineCHRM5CHRM2CHRM4CHRM1CHRM3ButorphanolCYP1A2CYP2C9CYP2C19LatanoprostABCC4PTGS1Mycophenolate mofetilITGB2IMPDH1CSF2NaltrexoneDBHBAXNalbuphineBimatoprostPTGER3PTGER1QuinidineKCNU1CYP3A7KCNT1KCNK16KCNH5KCNE1KCNA7SCN5AKCNH1BuprenorphineEzetimibeNPSR1NaloxoneGRPNTF3RARABDNFOxymorphonePaclitaxelSPATA5EthylmorphineEtorphineDiprenorphineDihydromorphineDexanabinolGLRA3GLRA1CNR1TonabersatEliglustatEdivoxetineNalorphineORM-12741ADRA2CBevenopranSamidorphanOnapristoneNR3C2NalfurafineOliceridineMethylsamidorphanNavoximodRocaglaVolinanserinHTR2BHTR2CNebivololVernakalantNalmefene

Paper: PMC10590448
